Paper: PMC7982650 (part 30 of 45)
Source: Rummagene, which extracts columns of genes from supplementary tables. Genes are given as human symbols even where the study used another organism, and not in the table's order.

Column: Data_Sheet_2.xlsx-Table_S7-Unnamed_6
Caption: (Ishigaki et al., 2020). The details of the two GWAS data are provided in **Supplementary Table 1**  Click here for additional data file
Genes (2163): A2M, A4GALT, ABCA1, ABCA10, ABCA5, ABCA9, ABCB1, ABCC9, ABCG2, ABL1, ABO, ABT1, ABTB1, ACER2, ACSL3, ACSL5, ACSS3, ACTA2, ACTB, ACTG1, ACTN1, ACTN4, ACVR1, ACVRL1, ADA, ADAM15, ADAM33, ADAMTS1, ADAMTS10, ADAMTS9, ADAMTSL5, ADAP2, ADCY1, ADCY4, ADCY6, ADCY9, ADD1, ADGRA2, ADGRD1, ADGRE3, ADGRF5, ADGRL2, ADGRL4, ADH1B, ADH5, ADI1, ADIRF, ADISSP, ADM, ADORA2B, ADRA2C, ADRM1, AFAP1L1, AFAP1L2, AFF1, AFF4, AGAP2, AGPAT2, AGRN, AGT, AGTR1, AHNAK, AIFM2, AIP, AKAP1, AKAP12, AKAP13, AKR1C1, AKR1C2, AKR1C3, AKR7A2, AKT1, AKT3, ALKBH7, ALPK1, ALPL, AMBRA1, AMOTL1, ANAPC11, ANGPT2, ANGPTL4, ANKLE2, ANKRD10, ANKRD33B, ANKRD37, ANKRD50, ANO1, ANO10, ANO2, ANO6, ANPEP, ANTXR2, ANXA1, ANXA11, ANXA2, ANXA3, ANXA5, ANXA6, AP2M1, AP3S1, APBB2, APLP2, APOD, APOL1, APOL3, APOL4, APOL6, APOLD1, APRT, ARAP3, ARCN1, ARF1, ARF4, ARF6, ARFGAP3, ARHGAP10, ARHGAP26, ARHGAP29, ARHGAP31, ARHGAP42, ARHGAP44, ARHGDIA, ARHGDIB, ARHGEF12, ARHGEF15, ARHGEF17, ARHGEF19, ARHGEF25, ARHGEF40, ARHGEF7, ARID2, ARID5A, ARL6IP4, ARLN, ARMC9, ARPC1B, ARPC2, ARPC3, ARRDC4, ASAP1, ASAP2, ASPN, ATAD1, ATAD2, ATF3, ATG101, ATL2, ATL3, ATN1, ATOH8, ATP10A, ATP10D, ATP1A2, ATP1B2, ATP1B3, ATP2A2, ATP2A3, ATP5F1A, ATP5F1B, ATP5F1D, ATP5F1E, ATP5MC3, ATP5MG, ATP5MJ, ATP5MK, ATP5PD, ATP6V0E1, ATP6V1F, ATP6V1G1, ATP8B1, ATRAID, AURKAIP1, AVPR1A, AXL, B2M, B3GNT2, BACH1, BAD, BAG1, BAIAP2L1, BAX, BAZ2A, BCAM, BCAP29, BCL2L1, BCL3, BCL6, BCL6B, BCL7B, BCL9L, BEND7, BHLHE40, BLCAP, BLTP1, BLVRB, BMAL1, BMP4, BMP6, BMPR2, BNIP2, BRD2, BRD4, BRI3, BRK1, BSG, BST2, BTBD6, BTBD9, BTF3, BTG1, BTG2, BTG3, BTNL9, BZW1, C11orf96, C12orf57, C14orf119, C19orf33, C19orf53, C1QTNF1, C1QTNF2, C1QTNF7, C1R, C1RL, C1S, C1orf115, C1orf54, C2CD2, C2CD4B, C7, C8orf58, CA4, CACHD1, CACNA1C, CACNA1H, CACNA2D3, CACNB2, CADPS2, CALCOCO2, CALCRL, CALD1, CALHM2, CALHM5, CALM1, CALR, CALU, CAMK1, CAMK1D, CAMK2D, CAP1, CAPN1, CAPNS1, CAPZB, CARD10, CARD6, CARHSP1, CASKIN2, CASP10, CASP4, CASP7, CAST, CAV1, CAV2, CAVIN1, CAVIN2, CAVIN3, CBFA2T3, CBL, CBLB, CCDC102A, CCDC102B, CCDC107, CCDC117, CCDC141, CCDC3, CCDC50, CCDC68, CCDC69, CCDC85B, CCL2, CCM2L, CCN2, CCN4, CCND1, CCND2, CCND3, CCNI, CCR10, CCT6A, CCT7, CD151, CD248, CD2AP, CD302, CD320, CD34, CD38, CD4, CD40, CD46, CD58, CD59, CD63, CD79B, CD81, CD8B2, CD9, CD93, CDA, CDC34, CDC37, CDC42, CDC42BPA, CDC42EP2, CDC42EP4, CDC42EP5, CDC50B, CDH11, CDH5, CDH6, CDIPT, CDK14, CDK2, CDK2AP2, CDK4, CDKN1A, CDKN1B, CDKN2D, CDV3, CDYL2, CEBPB, CEBPD, CEBPZ, CECR2, CELF1, CEMIP2, CENPB, CEP112, CERS6, CFAP97, CFB, CFH, CFI, CFL1, CFLAR, CGAS, CGNL1, CH25H, CHCHD10, CHCHD2, CHCHD3, CHD1, CHD3, CHLSN, CHMP3, CHMP5, CHN1, CHRD, CHSY3, CIAO2B, CISH, CLDN1, CLDN5, CLEC11A, CLEC14A, CLEC1A, CLEC2B, CLEC4E, CLIC1, CLIC4, CLMN, CLTB, CLTC, CMPK1, CMTM3, CMTM6, CMTM8, CNBP, CNGA1, CNN2, CNN3, CNOT1, CNOT12, CNOT8, CNTN4, COA3, COBLL1, COL18A1, COL1A1, COL1A2, COL24A1, COL27A1, COL3A1, COL4A1, COL4A2, COL4A3, COL4A4, COL5A2, COL5A3, COL6A1, COL6A2, COLEC11, COLEC12, COMTD1, CORO1B, COX17, COX4I1, COX4I2, COX5A, COX5B, COX6B1, COX6C, COX7A1, COX7A2, COX7C, COXFA4L2, CP, CPE, CPM, CPNE8, CPPED1, CPT1A, CRACR2B, CREB3L2, CREM, CRIM1, CRIP1, CRIP2, CRISPLD2, CRK, CRYBG3, CSDE1, CSF3, CSNK1A1, CSPG4, CSRNP1, CSRP2, CST3, CSTB, CTBP2, CTDSP1, CTDSP2, CTDSPL, CTNNA1, CTNNB1, CTNND1, CTSA, CTSZ, CUL1, CXCL1, CXCL10, CXCL11, CXCL2, CXCL8, CYB5R3, CYBA, CYC1, CYCS, CYP1B1, CYP20A1, CYP4B1, CYP4X1, CYRIA, CYSLTR2, CYSTM1, CYTH3, CYYR1, DAAM2, DAB1, DAB2IP, DAD1, DAP, DCAF6, DCBLD1, DCDC2C, DCN, DDAH2, DDIT4, DDIT4L, DDR2, DDT, DDX5, DDX6, DDX60, DEGS2, DEK, DENND2A, DENND2B, DENND2C, DENND3, DENND4C, DEPP1, DGKB, DGKH, DHFR, DHRS7, DIO3, DISC1, DKK3, DLC1, DLGAP4, DLL4, DNAH11, DNAJA1, DNAJB1, DNAJC1, DNAJC10, DNAJC15, DNMBP, DNTTIP2, DOCK6, DOK6, DPM3, DPPA4, DR1, DRAM1, DRAP1, DSP, DSTN, DTX3, DTX3L, DUSP1, DUSP23, DUSP5, DUSP6, DYNLL1, DYNLRB1, DYRK2, EBF1, ECE1, ECH1, ECI1, ECI2, ECM1, ECM2, EDF1, EDN1, EDN3, EDNRA, EDNRB, EEF1A1, EEF1B2, EEF1D, EEF2, EFCAB14, EFEMP2, EFHD2, EFNB2, EFR3A, EGFL7, EGFR, EGLN1, EGR1, EHBP1L1, EHD2, EI24, EIF1, EIF1B, EIF2S2, EIF3G, EIF3I, EIF4A1, EIF4A2, EIF4EBP2, EIF4G2, EIF5A, ELK4, ELL2, ELOB, ELOC, ELOVL5, ELOVL7, ELP5, EMC4, EMC6, EMC9, EMCN, EMILIN1, EML4, EMP2, EMP3, ENG, ENKD1, ENPEP, EPAS1, EPB41L4A, EPC2, EPHA2, EPHA3, EPHA4, EPHB4, EPHX1, EPHX3, EPOR, EPS8, EPSTI1, ERC1, ERG, ERH, ERP29, ESAM, ESD, ESYT2, ETF1, ETS1, ETS2, ETV1, ETV7, EVA1B, EVA1C, EVC2, EZR, F10, F11R, F2RL3, F3, FAAP20, FABP4, FAM107A, FAM110B, FAM110D, FAM111A, FAM13A, FAM162A, FAM162B, FAM167B, FAM219A, FAM241A, FAM32A, FAM43A, FAM89A, FAM89B, FAM91A1, FANCE, FARP1, FAS, FAU, FBLIM1, FBLN1, FBXW5, FCGRT, FCHO2, FERMT2, FES, FGD5, FGR, FHL2, FHL3, FHL5, FHOD1, FILIP1, FILIP1L, FKBP10, FKBP1C, FKBP2, FKBP4, FKBP9, FLI1, FLNC, FLT1, FLT4, FLVCR2, FMO2, FMO3, FMOD, FN1, FNBP1L, FNDC3B, FOS, FOSB, FOSL2, FOXC1, FOXC2, FOXD1, FOXD2, FOXF1, FOXF2, FOXL1, FOXL2, FOXP1, FOXP2, FOXQ1, FOXS1, FRMD3, FRMD6, FRY, FRZB, FSTL1, FTH1, FTL, FUOM, FURIN, FXYD2, FXYD5, FYTTD1, FZD10, FZD4, FZD9, G3BP1, GABBR1, GADD45B, GADD45G, GADD45GIP1, GALK1, GALNT18, GANAB, GAPDH, GAS2L3, GAS6, GATA2, GATA6, GATAD2A, GBA2, GBE1, GBP1, GBP2, GBP3, GBP4, GCC2, GDF11, GDF15, GEM, GFAP, GGACT, GGT1, GGT5, GHR, GIMAP4, GIMAP6, GIMAP7, GIMAP8, GIPC3, GJA4, GJC1, GLI3, GLIS2, GLO1, GLRX5, GLUD1, GMDS, GNA11, GNAI2, GNAS, GNB1, GNB2, GNB4, GNG11, GNG12, GNG4, GNG5, GNL1, GNRH1, GOLIM4, GOLPH3, GPC1, GPC5, GPC6, GPCPD1, GPER1, GPR146, GPR153, GPR161, GPR20, GPR85, GPRC5A, GPRC5C, GPS2, GPSM3, GPX3, GPX4, GPX8, GRAMD2B, GRAP, GRAPL, GRB14, GRINA, GRK5, GRM3, GRM8, GSDMD, GSTO1, GSTP1, GUCY1A1, GUCY1A2, GUCY1B1, GUK1, GULP1, GYPC, H1-0, H1-10, H2AC20, H2AJ, H2AZ1, H2AZ2, H3-3B, H4C3, HAPLN3, HCAR1, HCFC1R1, HDGF, HEBP2, HELZ2, HERC2, HERPUD1, HES1, HES4, HEXIM1, HEY2, HEYL, HGF, HHEX, HIC1, HIF1A, HIGD1B, HINT1, HIP1, HIPK1, HIPK3, HIVEP2, HK1, HLA-A, HLA-B, HLA-C, HLA-E, HLA-F, HLF, HLX, HMCN1, HMG20B, HNRNPA0, HNRNPA2B1, HNRNPA3, HNRNPAB, HNRNPC, HNRNPF, HNRNPH1, HNRNPH3, HNRNPK, HNRNPLL, HNRNPR, HNRNPU, HOPX, HP1BP3, HRC, HRCT1, HSF1, HSP90AA1, HSP90AB1, HSP90B1, HSPA12B, HSPA5, HSPA8, HSPB1, HSPB7, HSPD1, HSPG2, HTR1F, HTRA3, HVCN1, HYAL2, ICAM2, ICMT, ID1, ID3, IER2, IER3, IER3IP1, IER5L, IFI16, IFI27, IFI27L2, IFI35, IFI44, IFI44L, IFI6, IFIH1, IFITM2, IFITM3, IFNAR1, IGF2R, IGFBP2, IGFBP3, IGFBP4, IGFBP6, IGFBP7, IHO1, IKBIP, IL15RA, IL18BP, IL18R1, IL1R1, IL32, IL34, IL36R, IL4R, IL6, IL6R, IL6ST, ILK, IMMP2L, IMPA2, IMPDH1, INAFM1, ING1, INPP4B, INPP5A, IQSEC1, IRAK3, IRF1, IRF2BPL, IRF7, ISCU, ISG15, ISG20, ISLR, ISM1, ISYNA1, ITGA1, ITGA10, ITGA11, ITGA4, ITGA5, ITGA6, ITGA7, ITGB1, ITGB5, ITIH5, ITM2B, ITM2C, ITPR1, ITPR3, ITPRID2, ITPRIP, ITSN1, JADE1, JAG1, JAG2, JAK1, JCAD, JMJD1C, JPH2, JTB, JUNB, JUND, JUP, KALRN, KANK2, KANK3, KAT6A, KBTBD2, KCMF1, KCNB1, KCNE3, KCNE4, KCNJ8, KCNK15, KCNK3, KCNT2, KCTD10, KCTD12, KCTD20, KCTD9, KDELR1, KDM5A, KDM5B, KDM6B, KDR, KIAA0040, KIF17, KIF1C, KIF26A, KIF5B, KIRREL1, KITLG, KLF10, KLF11, KLF12, KLF2, KLF4, KLF6, KLF9, KLHDC8B, KLHL23, KLHL29, KLHL36, KLHL5, KMT2A, KRAS, KRT10, KSR1, KTN1, L1TD1, LAMA2, LAMA4, LAMA5, LAMB1, LAMB2, LAMC1, LAMC3, LAMTOR1, LAMTOR5, LAPTM4A, LARGE1, LASP1, LATS2, LBH, LBX2, LCAT, LCLAT1, LCP2, LDB2, LDHA, LDLRAD3, LEF1, LENG1, LGALS1, LGALS3, LGALSL, LHFPL6, LHX6, LIF, LIMA1, LIMS2, LIN7A, LMAN1, LMAN2, LMNA, LMO2, LONRF1, LOXL3, LPIN3, LPL, LPP, LRCH1, LRIG1, LRP1, LRP10, LRPAP1, LRRC32, LRRC59, LRRN4CL, LSM10, LSM2, LSM3, LSR, LTBP1, LTBR, LUM, LY6E, LY6K, LZTS1, MAF1, MAFA, MAFF, MAFK, MAGI3, MAMDC2, MAML2, MAN1A1, MANBAL, MANF, MAP1LC3A, MAP2K6, MAP3K20, MAP3K6, MAP3K8, MAP4, MAPK1IP1L, MAPK3, MAPKAPK2, MAPRE1, MARVELD1, MARVELD2, MAST4, MATN3, MCAM, MCC, MCFD2, MCL1, MCM3, MDFI, MDFIC, MDH2, MECOM, MEF2C, MEF2D, MEIS3, MELTF, MFAP3, MFGE8, MFSD2A, MGAT1, MGLL, MGP, MICA, MIDN, MIER1, MIPOL1, MKLN1, MKNK2, MLEC, MLF2, MLKL, MLLT1, MMADHC, MMRN2, MNAT1, MNDA, MOB2, MOCS1, MORF4L1, MOV10, MPG, MPPED2, MPRIP, MPZ, MPZL1, MPZL2, MRC2, MRFAP1, MRGPRF, MRPL14, MRPL32, MRPL36, MRPL40, MRPL51, MRTFB, MSC, MSRB3, MSX1, MT1A, MT1E, MT1M, MT1X, MT2A, MTFP1, MTLN, MTPN, MTRF1L, MTUS1, MVP, MX1, MXD4, MXRA7, MXRA8, MYADM, MYCBP, MYCT1, MYDGF, MYH9, MYL12A, MYL12B, MYL3, MYL6, MYL9, MYO1B, MYO1C, MYO6, MYOCD, MYOF, MZT2B, NAA38, NAALADL1, NAB1, NAB2, NACA, NAGS, NAMPT, NAPA, NAPRT, NAXD, NAXE, NBEAL1, NBL1, NCALD, NCK2, NCKAP1, NCOA2, NCOA3, NDRG2, NDUFA12, NDUFA2, NDUFA6, NDUFA8, NDUFAB1, NDUFB1, NDUFB10, NDUFB2, NDUFB4, NDUFB7, NDUFB9, NDUFC1, NDUFS3, NDUFS5, NDUFS6, NDUFS8, NEBL, NECTIN2, NEDD4, NEDD9, NELFB, NES, NET1, NEURL1B, NFAT5, NFATC4, NFE2L1, NFIA, NFIL3, NFKB2, NFKBIA, NHERF1, NHERF2, NIBAN1, NIBAN2, NID1, NID2, NIPBL, NKD1, NKIRAS2, NKX6-1, NME4, NMI, NOC3L, NODAL, NOP10, NOP53, NOS3, NOSTRIN, NOTCH1, NOTCH3, NOTCH4, NPAS2, NPR1, NQO1, NR1H3, NR2F1, NR2F2, NR2F6, NR3C1, NR4A1, NR4A2, NR4A3, NRARP, NRGN, NRIP1, NRM, NRN1, NRP2, NT5DC2, NTAN1, NTN4, NTRK1, NTRK3, NUCB1, NUCLEOLIN, NUDT4, NUDT4B, NUPR1, NXN, NXPH4, OAF, OAS2, OAS3, OAZ2, OBSCN, OCEL1, OLAH, OLFML1, OLFML2A, OLFML3, OMD, OOEP, OPA3, OPTN, ORAI3, OS9, OSBPL10, OSBPL5, OSMR, OST4, P2RY14, P4HA1, P4HA2, P4HB, PABPC4L, PACSIN2, PAG1, PALD1, PALM, PALMD, PAM, PANK2, PAPOLA, PAPSS2, PAQR5, PARD3, PARD3B, PARD6A, PARD6G, PARK7, PARP12, PARP14, PARP8, PARP9, PARVA, PARVB, PAWR, PBX1, PBX2, PCBD1, PCBP1, PCBP2, PCBP3, PCCA, PCDH1, PCDH18, PCK1, PCMTD1, PCOLCE, PCSK5, PDE10A, PDE1C, PDE2A, PDE3A, PDE5A, PDE7B, PDE8A, PDE8B, PDGFA, PDGFB, PDGFRB, PDLIM1, PDLIM4, PDLIM5, PDLIM7, PDS5B, PDXK, PDZD2, PDZRN3, PEAR1, PEF1, PER1, PERM1, PERP, PET100, PFDN5, PFN1, PGAM1, PGF, PGGHG, PGR, PHACTR2, PHB2, PHETA2, PHF10, PHF20L1, PHKB, PHLDA1, PHLDA2, PHLDB2, PHLDB3, PHPT1, PIAS3, PID1, PIK3CD, PIK3R3, PINK1, PIP5K1B, PIP5K1C, PITPNB, PITPNC1, PITPNM1, PITPNM2, PKIG, PKM, PKN1, PKN3, PKNOX2, PLA1A, PLA2R1, PLAAT4, PLAC9, PLAT, PLAUR, PLCB1, PLCB3, PLCB4, PLCE1, PLEKHA4, PLEKHA5, PLEKHG2, PLEKHG3, PLEKHH3, PLIN2, PLOD1, PLOD2, PLSCR1, PLSCR4, PLXDC1, PLXNB2, PLXND1, PMAIP1, PMEPA1, PML, PNP, PNRC1, PNRC2, PODN, PODXL, POGLUT3, POLE4, POLR1H, POLR2A, POLR2L, POLR3GL, POMP, PON2, PON3, POU3F1, POU6F2, PPARGC1B, PPDPF, PPFIBP1, PPIA, PPIB, PPM1G, PPM1L, PPP1CA, PPP1CC, PPP1R12A, PPP1R12C, PPP1R14B, PPP1R15A, PPP1R18, PPP1R2, PPP2CB, PPP2R1A, PPP2R1B, PPP3CC, PRDM1, PRDX1, PRDX5, PRELID1, PRELP, PREX2, PRICKLE2, PRKAA1, PRKAR1A, PRKCH, PRKD2, PRKD3, PRKG1, PRLR, PRMT2IP, PROB1, PROSER2, PRP4K, PRR13, PRRC2B, PRRX1, PRSS23, PRX, PRXL2A, PRXL2C, PSEN2, PSMA4, PSMA7, PSMB1, PSMB2, PSMB4, PSMB6, PSMB8, PSMB9, PSMC3, PSMD2, PSMD7, PSMD8, PSME1, PTBP1, PTBP3, PTEN, PTER, PTGDR2, PTGER1, PTGIR, PTGS2, PTH1R, PTMA, PTMS, PTN, PTP4A3, PTPN12, PTPN14, PTPN21, PTPN9, PTPRB, PTPRG, PTPRK, PTPRM, PTTG1IP, PUM1, PXDC1, PXDN, PXN, PYGM, RAB11B, RAB13, RAB14, RAB1B, RAB21, RAB34, RAB3D, RAB3IL1, RAB8A, RABAC1, RAC1, RACK1, RAD23A, RADIL, RALB, RALGAPA1, RALY, RAMP2, RAMP3, RAN, RANBP3L, RAP1A, RAP1B, RAPGEF1, RAPGEF2, RAPGEF4, RAPH1, RARA, RARB, RARRES2, RASA2, RASAL2, RASD2, RASGRP2, RASIP1, RASL11A, RASL12, RASSF1, RASSF3, RB1, RB1CC1, RBFOX2, RBM17, RBM20, RBM39, RBM42, RBMS1, RBMS2, RBMS3, RBPMS, RBPMS2, RCN1, RCSD1, RECQL, REEP3, REEP5, RELB, RELL1, REM1, REP15, RERG, RERGL, REST, RETREG3, REV3L, RFK, RFTN1, RGL3, RGS4, RGS5, RGS7BP, RHBDF1, RHOA, RHOB, RHOC, RHOJ, RHOQ, RIC8A, RIMKLB, RIPK1, RIPOR1, RIPOR3, RNASEH2C, RND3, RNF135, RNF144B, RNF145, RNF152, RNF180, RNF181, RNF19B, RNF24, RNF5, RNF7, RO60, ROBO4, ROCK1, ROCK2, ROMO1, ROR1, RORA, RPH3AL, RRAD, RRAS, RREB1, RSRC2, RSU1, RTN4RL2, RTRAF, RUNX1T1, RUNX3, RUSC1, RUSC2, RWDD1, RYK, S100A10, S100A11, S100A16, S100A6, S1PR1, S1PR3, SAMD9, SAMD9L, SAP18, SAP30L, SAV1, SBF2, SBNO2, SCAF11, SCAND1, SCARB1, SCARF1, SDC3, SDCBP, SDF2L1, SEC14L1, SEC24D, SEC61A1, SEC61B, SEC61G, SECTM1, SELE, SELENBP1, SELENOK, SELENOM, SELENOS, SELENOW, SEMA3F, SEMA3G, SEMA5A, SEMA6B, SEPHS2, SERBP1, SERF2, SERINC3, SERPINB1, SERPINB6, SERPING1, SERPINH1, SERTAD1, SERTAD3, SESN3, SET, SETBP1, SF1, SF3A1, SF3B3, SF3B5, SF3B6, SGIP1, SGPL1, SGPP2, SH2B3, SH2D2A, SH2D3C, SH3BGRL3, SH3RF1, SHC2, SHE, SHFL, SHISA3, SHISA5, SHISA6, SHOC2, SIGIRR, SIK1, SIK2, SIPA1, SIPA1L2, SIRPG, SIVA1, SIX1, SIX4, SIX5, SKP1, SLAIN2, SLC12A2, SLC12A4, SLC12A7, SLC15A3, SLC16A1, SLC16A12, SLC16A4, SLC19A1, SLC19A3, SLC1A1, SLC1A3, SLC1A7, SLC20A2, SLC22A3, SLC25A24, SLC25A25, SLC25A3, SLC25A4, SLC26A2, SLC29A1, SLC2A1, SLC2A12, SLC2A3, SLC2A4, SLC2A4RG, SLC30A1, SLC30A10, SLC35A4, SLC38A11, SLC38A2, SLC39A1, SLC39A10, SLC39A8, SLC3A2, SLC40A1, SLC4A11, SLC52A3, SLC6A1, SLC6A12, SLC6A13, SLC6A16, SLC6A17, SLC75A1, SLC7A1, SLC7A5, SLC9A1, SLCO1C1, SLCO2A1, SLCO4A1, SLFN12, SLFN12L, SLIT3, SLK, SMAD3, SMAD4, SMAD5, SMAD6, SMAD7, SMAGP, SMC5, SMCHD1, SMG6, SMIM12, SMIM3, SMNDC1, SMOC2, SMTN, SNAI2, SNCG, SNRK, SNRPB, SNRPB2, SNRPD2, SNRPG, SNTB1, SNU13, SNX17, SNX25, SNX3, SNX33, SOCS2, SOCS3, SOCS5, SOD1, SOD3, SON, SORBS2, SORBS3, SOS2, SOX13, SOX17, SOX18, SOX5, SOX7, SP100, SP140L, SP3, SPAAR, SPARC, SPARCL1, SPATS2L, SPEN, SPIDR, SPINK8, SPRED2, SPRY1, SPRY4, SPTBN1, SQOR, SQSTM1, SRARP, SRC, SRGN, SRL, SRP14, SRPRA, SRRM2, SRSF3, SRSF4, SRSF9, SSB, SSBP2, SSBP4, SSC5D, SSH1, SSR2, SSR3, SSRP1, SSTR2, SSU72, ST6GALNAC1, ST8SIA6, STAC, STAG1, STAT3, STAT6, STC1, STEAP4, STIM1, STING1, STK11, STK24, STK3, STK38, STK39, STOM, STOML2, STRAP, STUB1, STX11, STXBP4, SULF2, SULT1C4, SULT1E1, SUMO2, SUMO3, SUPT4H1, SUSD2, SUSD6, SVIL, SWAP70, SYDE1, SYF2, SYNE2, SYNGAP1, SYNM, SYNPO2, SYPL2, SZRD1, TACC1, TACC2, TAF7, TAGLN, TAGLN2, TAMALIN, TANK, TAP1, TAPBP, TAX1BP1, TAX1BP3, TBC1D1, TBC1D2B, TBC1D4, TBPL1, TBX15, TBX18, TBX2, TBX3, TBXA2R, TCAF1, TCAF2, TCF15, TCF4, TCF7L1, TCIM, TCIRG1, TCN2, TDRD1, TDRD10, TDRP, TEAD1, TEAD2, TEAD3, TEAD4, TECR, TEK, TENT5A, TES, TESC, TFPI, TFPI2, TFRC, TGFB1, TGFB1I1, TGFBR2, TGFBR3, TGM2, THAP11, THBS1, THRAP3, THSD4, THSD7B, TIE1, TIMM13, TIMP3, TIMP4, TINAGL1, TIPARP, TIPE1, TJP1, TLCD2, TLCD5, TLE1, TLE5, TLN1, TM4SF1, TM4SF18, TM9SF3, TMBIM6, TMC4, TMED2, TMEM109, TMEM115, TMEM120A, TMEM123, TMEM14C, TMEM150A, TMEM200B, TMEM203, TMEM204, TMEM263, TMEM45A, TMEM50A, TMEM50B, TMEM51, TMEM54, TMEM71, TMEM88, TMOD1, TMOD3, TMPO, TMSB10, TMTC1, TNFAIP8, TNFRSF10A, TNFRSF10B, TNFRSF10D, TNFRSF12A, TNFRSF14, TNFRSF1A, TNFRSF1B, TNFSF10, TNIP1, TNIP2, TNS1, TNS2, TNS3, TNXB, TOMM7, TOP1, TOR1AIP2, TOR4A, TP53INP1, TP63, TPI1, TPM1, TPM2, TPM3, TPM4, TPST2, TPT1, TRABD2B, TRAK1, TRAM2, TRAPPC1, TRIB2, TRIM21, TRIM22, TRIM28, TRIM38, TRIM5, TRIM56, TRIOBP, TRIP10, TRIP6, TRIR, TRMT112, TRPC3, TRPC4, TRPC6, TRPM4, TRPV2, TSC22D1, TSEN34, TSHZ1, TSHZ3, TSKU, TSLP, TSPAN12, TSPAN14, TSPAN16, TSPAN31, TSPAN4, TSPAN9, TSPO, TSR3, TSSC4, TTC28, TTN, TUBA1B, TUBA1C, TUBB, TUBB4B, TUBB6, TUBG1, TUSC1, TWIST1, TXNRD1, UACA, UBA2, UBA52, UBB, UBC, UBE2B, UBE2D3, UBE2E1, UBE2I, UBE2J1, UBE2L6, UBE2M, UBE2Q2, UBL5, UBR4, UBXN1, UFC1, UGP2, UNC13B, UPB1, UPP1, UQCC3, UQCR10, UQCRB, UQCRFS1, UQCRQ, USP12, USP22, USP25, USP53, USP7, UST, UTP11, UTRN, VAMP5, VASN, VASP, VAT1, VCL, VCP, VDAC2, VEGFA, VEGFC, VGLL3, VIM, VIPR1, VPS13D, VPS28, VSIG2, VSTM4, VWA2, VWF, WARS1, WASF2, WASHC4, WASL, WBP1L, WDR1, WDR41, WDR54, WIPI1, WIZ, WLS, WNT5B, WNT6, WTAP, WTIP, WWC2, WWTR1, XAF1, XBP1, XKR6, XRCC6, YAF2, YAP1, YBX1, YBX3, YES1, YWHAB, YWHAE, YWHAH, YWHAZ, YY1, ZBTB10, ZBTB16, ZBTB20, ZBTB38, ZBTB42, ZBTB46, ZC3HAV1, ZCCHC24, ZDBF2, ZEB1, ZFHX3, ZFP36, ZFP36L1, ZFTA, ZIC1, ZIC2, ZIC4, ZIC5, ZMAT2, ZMYM4, ZNF217, ZNF219, ZNF263, ZNF366, ZNF385A, ZNF385B, ZNF395, ZNF423, ZNF428, ZNF593, ZNF618, ZNF641, ZNF703, ZNF90, ZNFX1, ZNHIT1, ZNRD2, ZP1, ZSWIM5, ZYX
